Paper: PMC12292828
Source: Rummagene, which extracts columns of genes from supplementary tables. Genes are given as human symbols even where the study used another organism, and not in the table's order.

Column: biomedicines-13-01781.nxml-Table_1-SignalingPathway
Genes (27): NPPA, EDN1, TNC, MYH7, GPX4, ACE2, CASQ2, FAS, COL3A1, PLN, TP53, SLC8A1, MYH6, CHP2, TNF, HK1, NFATC3, CABIN1, RYR2, PFKM, NDUFA3, IGF1, TGFB1, SOD1, MMP9, NPPB, SLC2A1
